Paper: PMC13727742
Source: Rummagene, which extracts columns of genes from supplementary tables. Genes are given as human symbols even where the study used another organism, and not in the table's order.

Column: v1.xml-Table_2-Marker_ng_mL; DataSheet2.csv--marker; SupplementaryFile1.docx-0-Marker; SupplementaryFile1.docx-1-Marker; SupplementaryFile1.docx-4-Marker; and 9 more
Genes (5): CD59 C5 C3 CD55 MASP2
